Gene lists read by software from the paper's tables and supplementary files (Rummagene). Names were converted to human gene symbols, whatever the organism studied; row order is not kept.

Genes (20): SLC25A19, ATP7B, ALDH5A1, SLC2A1, PDHA1, PDHX, SLC6A19, ECHS1, SUOX, DLAT, PC, OTC, TPK1, SLC19A3, HIBCH, MT-ATP6, GLDC, CPS1, SLC25A15, BTD
Column: ACN3-5-996-s001.docx-0-Gene
Caption: disorders with specific metabolic therapy such as glut1 deficiency among others (Table 3, Table **S1**)  Table S1. Metabolic disorders that may present as paroxysmal motor disorders  Click here for additional data file

Paper: PMC6093839
